Paper: PMC5552759
Source: Rummagene, which extracts columns of genes from supplementary tables. Genes are given as human symbols even where the study used another organism, and not in the table's order.

Column: fnagi-09-00244.nxml--Unnamed_0
Caption: The main aims of these experiments were to identify any genes differentially expressed by IL-3**4**  Relative Levels of expression of genes designated to correlate with proinflammatory or anti-inflammatory phenotype in microglia groups following treatment with interleukin-34 (IL34) or colony stimulating factor-1 (CSF-1)PROINFLAMMATORY PHENOTYPIC MARKERSUpregulated (18)IL1BTNFMARCOIL6IL8CXCL10IL1ATLR2CXCL11SPHK1PSME2IDO1IL23ACXCL9IRF7BCL2AIIL27STAT1Unchanged (8)IL15IRF1CCL5APOL2CD40PTX3KYNIL15RADownregulated (5)IGFBP4CCL18IL12AIRF5CCR7ANTI-INFLAMMATORY PHENOTYPIC MARKERSUpregulated (10)MMP12CCL4CD209SOCS3TGFB1MRC1TGM2MSR1IL1RNADORA3Unchanged (5)IL4RCD163IL17RBCTSCSOCS1Downregulated (13)CA2FN1MMP1LIPAID3HEXBCCL13CD36IRF4SEPP1RGS1TLR5
Genes (56): IGFBP4 PTX3 IRF1 IL15RA TLR5 MRC1 CD209 IL1RN IL23A TLR2 MMP1 SPHK1 TGM2 CCL18 TGFB1 IL6 PSME2 MSR1 CXCL11 CCR7 FN1 SOCS3 CXCL10 CXCL9 IRF5 CCL5 CXCL8 CD36 IDO1 IRF4 MARCO CCL13 SOCS1 TNF RGS1 STAT1 SELENOP CA2 IL17RB CCL4 IL4R HEXB IRF7 ADORA3 CD163 IL1B IL1A IL15 APOL2 MMP12 CD40 IL27 LIPA IL12A ID3 CTSC
